Paper: PMC11241546
Gene lists read by software from the paper's tables and supplementary files (Rummagene). Names were converted to human gene symbols, whatever the organism studied; row order is not kept.

Column: ijms-25-07026.nxml-Table_1-Name
Genes (7): BGLAP, GAPDH, ACOT2, FABP4, RUNX2, BMP2, LPL
